Gene lists read by software from the paper's tables and supplementary files (Rummagene). Names were converted to human gene symbols, whatever the organism studied; row order is not kept.

Genes (6): CDH2, CDH1, CTNNB1, VIM, SNAI1, ACTB
Column: KMCO_13_2604899.nxml-Table_1-Primer

Paper: PMC12758353
